Paper: PMC13516868
Source: Rummagene, which extracts columns of genes from supplementary tables. Genes are given as human symbols even where the study used another organism, and not in the table's order.

Column: v1.xml-Table_1-Formulation
Genes (6): ATP5PF, F2, F3, F5, F7, F8
